Gene lists read by software from the paper's tables and supplementary files (Rummagene). Names were converted to human gene symbols, whatever the organism studied; row order is not kept.

Genes (49): ACP5, ACTB, ADA, ADAM17, ADAR, AICDA, AIRE, AK2, AP3B1, APOL1, ATM, B2M, BLM, BLNK, BTK, C1QA, C1QB, C1QC, C1R, C1S, C2, C3, C4A, C4B, C5, C6, C7, C8A, C8B, C8G, C9, CARD11, CARD14, CARD9, CASP10, CASP8, CCBE1, CD19, CD247, CD27, CD3D, CD3E, CD3G, CD40, CD40LG, CD46, CD59, CD79A, CD79B
Column: 10875_2019_735_MOESM8_ESM.docx-1-Table_E2_The_268_genes_excluded_in_studied_patients_using_next_generation_sequencing
Caption: Genomic DNA was used in PCR employing exon-specific primers (Supplementary Table **E1**)  (DOCX 76 kb)

Genes (49): CD81, CD8A, CEBPE, CFB, CFD, CFH, CFHR1, CFHR2, CFHR3, CFHR4, CFHR5, CFI, CFP, CHD7, CIITA, CLEC7A, CLPB, COLEC11, COPA, CORO1A, CR2, CSF2RA, CSF3R, CTLA4, CTPS1, CTSC, CXCR4, CYBA, CYBB, DCLRE1B, DCLRE1C, DKC1, DNMT3B, DOCK8, ELANE, EPG5, FADD, FAS, FASLG, FCGR3A, FCN3, FERMT1, FERMT3, FOXN1, FOXP3, FPR1, G6PC3, GATA2, VPS13B
Column: 10875_2019_735_MOESM8_ESM.docx-1-Table_E2_The_268_genes_excluded_in_studied_patients_using_next_generation_sequencing_1
Caption: Genomic DNA was used in PCR employing exon-specific primers (Supplementary Table **E1**)  (DOCX 76 kb)

Genes (50): GFI1, GUCY2C, HAX1, HPS1, HPS4, HPS6, IFIH1, IFNG, IFNGR1, IFNGR2, IGLL1, IKBKB, IKBKG, IKZF1, IL10, IL10RA, IL10RB, IL12B, IL12RB1, IL17F, IL17RA, IL17RC, IL1RN, IL21, IL21R, IL2RA, IL2RG, IL36RN, IL6, IL7R, INO80, IRAK4, IRF7, IRF8, ISG15, ITCH, ITGB2, ITK, JAGN1, JAK3, KRAS, LAMTOR2, LCK, LIG4, LPIN2, LRBA, LYST, MAGT1, MALT1, MAP3K14
Column: 10875_2019_735_MOESM8_ESM.docx-1-Table_E2_The_268_genes_excluded_in_studied_patients_using_next_generation_sequencing_2
Caption: Genomic DNA was used in PCR employing exon-specific primers (Supplementary Table **E1**)  (DOCX 76 kb)

Genes (49): MASP1, MASP2, MCM4, MEFV, MRE11, MS4A1, MSH6, MTHFD1, MVK, MYD88, NBN, NCF1, NCF2, NCF4, NFAT5, NFKB2, NFKBIA, NHP2, NLRC4, NLRP12, NLRP3, NOD2, NRAS, ORAI1, PARN, PIK3CD, PIK3R1, PLCG2, PMS2, PNP, POLE, PRF1, PRKCD, PRKDC, PSMB8, PSTPIP1, PTPRC, RAB27A, RAC2, RAG1, RAG2, RBCK1, RFX5, RFXANK, RFXAP, RHOH, RNASEH2A, RNASEH2B, RNASEH2C
Column: 10875_2019_735_MOESM8_ESM.docx-1-Table_E2_The_268_genes_excluded_in_studied_patients_using_next_generation_sequencing_3
Caption: Genomic DNA was used in PCR employing exon-specific primers (Supplementary Table **E1**)  (DOCX 76 kb)

Genes (48): RNF168, RNF31, RORC, RPSA, RTEL1, SAMHD1, SBDS, SEMA3E, SERPING1, SH2D1A, SH3BP2, SKIC2, SLC35C1, SLC37A4, SLC46A1, SMARCAL1, SP110, SPINK5, STAT1, STAT2, STAT3, STAT5B, STIM1, STING1, STK4, STX11, STXBP2, TAP1, TAP2, TAPBP, TBK1, TBX1, TCF3, TCN2, TERT, THBD, TICAM1, TINF2, TLR3, TMC6, TMC8, TNFRSF13B, TNFRSF13C, TNFRSF1A, TNFRSF4, TNFSF12, TRAF3, TRAF3IP2
Column: 10875_2019_735_MOESM8_ESM.docx-1-Table_E2_The_268_genes_excluded_in_studied_patients_using_next_generation_sequencing_4
Caption: Genomic DNA was used in PCR employing exon-specific primers (Supplementary Table **E1**)  (DOCX 76 kb)

Genes (18): SKIC3, TPP1, TPP2, TREX1, TRNT1, TTC7A, TYK2, UNC119, UNC13D, UNC93B1, UNG, USB1, VPS13B, VPS45, WIPF1, XIAP, ZAP70, ZBTB24
Column: 10875_2019_735_MOESM8_ESM.docx-1-Table_E2_The_268_genes_excluded_in_studied_patients_using_next_generation_sequencing_5
Caption: Genomic DNA was used in PCR employing exon-specific primers (Supplementary Table **E1**)  (DOCX 76 kb)

Genes (8): ATP5PF, F10, F2, F3, F5, F7, F8, F9
Column: 10875_2019_735_MOESM8_ESM.docx-2-Family
Caption: Genomic DNA was used in PCR employing exon-specific primers (Supplementary Table **E1**)  (DOCX 76 kb)

Paper: PMC7082411
